Source: Rummagene, which extracts columns of genes from supplementary tables. Genes are given as human symbols even where the study used another organism, and not in the table's order.

Genes (5): DPYD, GSTP1, NUDT15, TPMT, UGT1A1
Column: pharmaceutics-16-00561.nxml-Table_1-Gene

Genes (15): ABCB1, BCL2L11, CYP1A1, DROSHA, EPHX1, KCNQ5, NAT2, NQO1, NT5C3A, NUDT15, RAD52, RXRA, SLC31A1, SLCO1B1, TP53
Column: pharmaceutics-16-00561.nxml-Table_5-Gene

Paper: PMC11054647
